Paper: PMC7341807
Gene lists read by software from the paper's tables and supplementary files (Rummagene). Names were converted to human gene symbols, whatever the organism studied; row order is not kept.

Column: 41416_2020_864_MOESM1_ESM.docx-0-Markers
Caption: and (CD20, CD27, Foxp3, CD45RA and CD45RO)25,26) in HCC. Detailed information is provided in **Supplementary Materials**  Supplementary Files
Genes (8): B3GAT1, CD14, CD27, CD4, CD68, CD8A, CEACAM8, CXCR5
